Paper: PMC4897824
Gene lists read by software from the paper's tables and supplementary files (Rummagene). Names were converted to human gene symbols, whatever the organism studied; row order is not kept.

Column: 40880_2016_115_MOESM8_ESM.xlsx-Table_S8-Supplementary_Table_S8_List_of_truncating_mutations_identified_in_the_proband_and_his_relatives
Genes (13): ADGRG5, ADHFE1, AHNAK2, BTN3A3, CHMP2B, DENND2D, HYDIN, KALRN, MEP1A, SCCPDH, TGM4, TMEM177, ZNF844

Column: 40880_2016_115_MOESM4_ESM.xlsx-Table_S4-Supplementary_Table_S4_List_of_disorder_of_sex_development_DSD_genes_used_to_filter_exome_sequencing_variants
Genes (35): AKR1C2, AKR1C4, AMH, AMHR2, AR, ARX, ATRX, CBX2, CYP11A1, CYP17A1, CYP21A2, DHH, DMRT2, EFNB2, FGFR2, FOXL2, GATA4, HSD17B3, HSD3B2, LHCGR, MAMLD1, MAP3K1, NR0B1, POR, RSPO1, SOX10, SOX3, SOX9, SRD5A2, SRY, STAR, WNT4, WT1, WWOX, ZFPM2

Column: 40880_2016_115_MOESM2_ESM.xlsx-Table_S2-Unnamed_0
Genes (17): AKT1, BMP4, BMPR1A, CDH1, ENG, EPCAM, EPHB2, GALNT12, MLH1, MSH2, MUTYH, PMS1, PMS2, POLD1, POLE, PTPRJ, STK11

Column: 40880_2016_115_MOESM3_ESM.xlsx-Table_S3-Supplementary_Table_S3_List_of_genes_significantly_mutated_in_233_colorectal_tumors_TCGA_project
Genes (31): ACVR1B, ARID1A, ARID2, B2M, BCLAF1, BCOR, BRAF, CASP8, CD70, CDC27, CNBD1, CTNNB1, ELF3, ERBB2, ERBB3, FBXW7, GOT1, IDH2, KRAS, MAP2K4, MIER3, NR4A2, NRAS, NTN4, PCBP1, RBM10, SIRT4, SMAD2, TCF7L2, TRAF3, TRIM23

Column: 40880_2016_115_MOESM1_ESM.xlsx-Table_S1-Supplementary_Table_S1_Variants_of_tumor_genes_detected_by_Sanger_sequencing_on_in_the_proband
Genes (5): APC, MLH1, MSH2, MSH6, MUTYH
